Source: Rummagene, which extracts columns of genes from supplementary tables. Genes are given as human symbols even where the study used another organism, and not in the table's order.

Genes (23): FOXA1, CDK12, ESR1, KMT2C, SMARCA4, TENM3, KRAS, CTNNB1, HERC2, CDKN2A, SMAD4, PKHD1L1, STK11, AR, TP53, BRAF, KMT2D, LRCH2, ARID1A, FGFR3, EGFR, PIK3CA, EP300
Column: cd-22-0966_supplementary_tables_s1-s11_suppst1.xlsx-Table_S4-Unnamed_1
Caption: These tables present clinical data, sample data, whole-exome and transcriptome sequencing results, literature references, and external data sources that were used for the analyses presented in the main text  Click here for additional data file

Genes (360): PHOX2B, FEV, DEK, RBM15, NTRK1, MEN1, DROSHA, TSHR, ETV6, FANCA, IRF4, NOTCH1, MPL, ARID1A, CXCR4, ECT2L, MITF, TFE3, KNSTRN, PAX8, ID3, CDKN2A, CCND3, AKT3, LATS2, KIT, SH2B3, ATRX, BLM, TNFAIP3, ASXL2, SRSF2, ATM, AR, WIF1, MET, LARP4B, CCND1, SDHA, STAT3, HRAS, MED12, ERCC2, CSF3R, TCF3, PCBP1, CDKN2C, BARD1, SOCS1, CREB1, PIK3CB, BIRC3, FGFR4, MAPK1, NUTM1, FANCD2, SMAD2, NSD3, ZFHX3, DDR2, TBL1XR1, ETV5, POLE, MAP3K1, KMT2D, NSD1, FAT1, BMPR1A, SGK1, DNMT3A, NSD2, EED, SS18, STAT6, VHL, NCOR1, CUX1, CCNE1, AXIN2, NRG1, MUTYH, TRA, MAP2K1, ETV1, EPHA7, NTRK3, MYOD1, RB1, CUL3, JUN, RAF1, TAL1, SDHC, AXIN1, TP53, EWSR1, RBM10, CIC, SMO, TRD, TP63, PTEN, P2RY8, MAP2K4, HIF1A, RARA, CEBPA, DICER1, GATA2, CD28, MDM4, SMARCE1, HNF1A, LMO2, KMT2A, IDH2, MYC, RUNX1T1, JAK3, NF2, CDK12, RECQL4, PMS1, CRLF2, FGFR2, ROS1, SMC1A, PPP2R1A, MYCN, KAT6A, PRKACA, SETDB1, HLA-A, MSH6, LMO1, KDM5C, STAG1, FAS, TCL1A, NBN, CBL, WT1, BRCA1, SUFU, CTCF, DDIT3, TMEM127, FGFR3, RAD21, CSF1R, BCL11B, ABL2, EP300, TET1, PDGFB, SDHB, PTCH1, BTG1, XPO1, FOXP1, FBXW7, ALK, FLT3, NFE2L2, ACVR1, BAP1, UBR5, JAK1, RET, STK11, CYLD, TBX3, CDKN1B, FLT4, CREBBP, MAX, SYK, SF3B1, PMS2, CD274, AKT1, MAP2K2, CD79B, PDGFRB, PAX5, FUBP1, RUNX1, RAC1, PLCG1, CASP8, MSH2, MLLT1, PIK3R1, BCL6, SPOP, SETBP1, BRIP1, DDX3X, CALR, SUZ12, MTOR, ATR, ERG, SMARCA4, TSC2, PTPRD, PTPN11, PREX2, NRAS, TENT5C, FLI1, TLX1, NKX2-1, ZRSR2, MLLT10, FOXO1, SMARCB1, EIF4A2, NUP98, JAK2, MDM2, BRAF, BCR, VAV1, MAP3K13, ERBB3, KMT2C, ARID2, TRB, TNFRSF14, GLI1, ABL1, CDK4, POT1, EIF1AX, RAD51B, PIM1, EPHA3, STAT5B, GNA11, FOXL2, CCND2, ERBB4, KRAS, BRD4, SMARCD1, GNAS, CIITA, ESR1, MSI2, IKZF1, AMER1, ASXL1, NTHL1, MECOM, KEAP1, WWTR1, CYSLTR2, ETNK1, CDC73, FGFR1, TMPRSS2, ARAF, CARD11, MYD88, BCL9, KDM5A, EGFR, ELF3, SDHD, CDH1, ATF1, SRC, MYCL, ARID1B, RHOA, MALT1, PBRM1, NR4A3, KLF4, PRDM1, EPAS1, NPM1, MAF, BCL10, SOX2, LCK, NT5C2, NCOR2, SDHAF2, CDKN1A, EZH2, TLX3, BCL2, TCF7L2, PHF6, IDH1, LATS1, AKT2, BCOR, TET2, KDM6A, SPEN, PALB2, CBFB, KDR, U2AF1, SETD1B, FLCN, BTK, TSC1, B2M, USP8, ERCC3, TGFBR2, FANCC, PDCD1LG2, SMAD3, FBXO11, SETD2, PTPRT, CD79A, MAFB, GNAQ, REL, PDGFRA, TERT, FH, PPP6C, ERBB2, NF1, GRIN2A, BCORL1, PPARG, STAG2, NOTCH2, MLH1, RNF43, LZTR1, IL7R, SMAD4, DNAJB1, ZNRF3, PIK3CA, GATA1, PRKAR1A, ETV4, GATA3, TOP1, ERCC4, CTNNB1, BRCA2, FOXA1, CDK6, TRAF7, CHEK2, PPM1D, DAXX, APC, POLD1
Column: cd-22-0966_supplementary_tables_s1-s11_suppst1.xlsx-Table_S5-Supplementary_table_5

Genes (161): AXIN1, MAP3K1, POT1, ATRX, CTNNB1, NF1, CTCF, FOXA1, ELF3, SETD2, ECT2L, DDX3X, SMAD3, ARID1A, ARID2, BARD1, TCF7L2, AR, PTPRT, NBN, PMS1, RB1, GATA3, BCORL1, FAT1, CASP8, MET, WT1, PBRM1, STK11, SMAD4, BRIP1, CYLD, POLE, KDM5C, DAXX, KEAP1, EGFR, JAK1, KMT2A, ALK, STAG2, CREBBP, RUNX1, EP300, ASXL2, PIK3CA, FBXO11, NF2, ZFHX3, SMAD2, CBL, BRAF, PIK3R1, MLH1, GRIN2A, TBX3, PTEN, CDKN1B, KRAS, PAX5, MSH2, CDH1, FGFR2, FBXW7, EZH2, TGFBR2, AKT1, ATM, MED12, MTOR, MAX, NRAS, ERBB3, PTCH1, GNAS, SMARCA4, LZTR1, PTPRD, FANCA, SDHA, MITF, RHOA, APC, RAD51B, IDH1, ERBB2, CHEK2, U2AF1, PIK3CB, BRCA2, RAC1, FUBP1, MAP2K4, ARID1B, HRAS, FOXP1, ESR1, FH, MSH6, ZRSR2, BCL11B, SPEN, LATS1, BAP1, NOTCH2, RNF43, KDM6A, TP63, MAPK1, SDHD, CDKN2A, CIITA, TP53, LATS2, CUX1, MAP2K2, DNMT3A, BMPR1A, CDK12, TET1, FGFR1, TET2, MEN1, RBM10, AMER1, PDGFRA, CBFB, EPHA7, PHF6, ATR, NOTCH1, SUZ12, FGFR3, TSC1, CCND3, FANCD2, TSC2, AKT2, BRCA1, BCOR, CIC, ERCC4, PPM1D, NSD1, NCOR1, MAP2K1, KMT2D, STAT5B, EPHA3, FOXL2, ERCC2, AXIN2, KMT2C, NFE2L2, CDKN1A, SF3B1, ACVR1, ASXL1, SMARCB1, B2M
Column: cd-22-0966_supplementary_tables_s1-s11_suppst1.xlsx-Table_S6-Supplementary_table_6; cd-22-0966_supplementary_tables_s1-s11_suppst1.xlsx-Table_S6-Unnamed_30; cd-22-0966_supplementary_tables_s1-s11_suppst1.xlsx-Table_S6-Unnamed_42

Genes (78): PIK3CB, KDR, KDM6A, CIC, ERBB3, MDM2, CDK6, MAP2K4, TCF3, GLI1, AKT1, CDKN2A, MEN1, SUFU, AKT2, ATM, PTPRT, ERCC2, KRAS, HLA-A, MYCL, DDR2, CCND3, CCND1, AKT3, ERBB2, ESR1, CREBBP, RUNX1, MSH2, CDK4, RAC1, KIT, BMPR1A, TOP1, NKX2-1, SMARCA4, PPP2R1A, MYC, AR, CDK12, UBR5, MDM4, DDX3X, TGFBR2, PTEN, ROS1, SMAD4, FOXA1, NTRK1, CYLD, MAPK1, BRAF, BRCA2, MET, TP53, KDM5A, ASXL1, CCNE1, EZH2, PDGFRA, SDHB, ASXL2, STK11, EGFR, ETV1, TERT, BRD4, NCOR1, FGFR1, PAX5, RB1, AMER1, RHOA, CXCR4, CARD11, PPM1D, RAF1
Column: cd-22-0966_supplementary_tables_s1-s11_suppst1.xlsx-Table_S7-Supplementary_table_7

Genes (497): TFEB, CCND1, DROSHA, PDLIM5, PARD3, RAF1, CREBBP, ASCC3, STAT5B, EZR, STAT6, NOTCH1, CMTM7, SLC38A12, MTF2, WASF2, NKD1, LARP4, MORC2, NUP98, CEP126, TEAD1, ARHGEF12, KAT6A, SEMA3F, DPF2, ZBTB38, TMCC1, MEN1, PRRC2B, GNAQ, FGFR3, DDT, DLG5, KIT, TENT5C, ACTN1, PDCD1LG2, LMAN2, EP400, EWSR1, ADGRG6, STK24, MFSD6, WWP2, FAF1, CATSPERB, BRCA2, MID1, SRC, CDK6, TP53, GATD1, CBL, DIP2B, PHIP, MYH9, BLTP3B, SMCHD1, UQCC1, MPP7, WDR4, GPHN, MROH1, PCBP2, RNF11, TTC3, TMEM53, SUZ12, SLC34A2, RNF168, EZH2, ARID4B, LARP4B, WDR35, SH3BP5, MAP2K1, PDHX, BAP1, TFCP2L1, SUCO, MSL2, THRAP3, PLXNA2, THSD4, FXR1, HNRNPA2B1, GOLGA4, VPS35L, FAM222B, MACF1, CDC73, SNAPC3, SMARCB1, HIF1A, GFPT1, TCF7L2, ABL1, PTTG1IP, SEC31A, GAB2, MRPS16, ZCCHC8, TSPAN15, EZH1, CUX1, CTCF, SND1, ERBIN, TBC1D1, SORD, KMT2C, PKN2, VPS8, DDIT3, UBAP1, PDE4D, NDUFB5, APLP2, PXK, DENR, IMMP2L, PC, RNF4, PPP1R12B, MECOM, PPP6C, NEBL, USP35, UBE2R2, TAX1BP1, PI4KA, STAT3, BCAS3, CHEK2, AGBL4, BICC1, PTEN, TPD52, SLC44A2, SMARCAD1, TBC1D4, SPECC1, RNF19A, SFI1, NCK2, CABIN1, RNF130, PCCA, TRIO, NSD2, REL, CDK12, WWC1, BIRC6, FRS2, GABPB2, NPLOC4, RFX3, OXSR1, LRBA, TMEM50B, KDM6A, CIITA, SMAD2, CDC45, ERLIN2, DNAJC7, EP300, PPP1CB, PREX2, PBRM1, LYPD1, TM7SF3, BCAR1, KPNA4, TMPRSS2, SMAD3, ECT2L, BCL11B, LATS2, ASXL2, FHOD3, UBA3, PEX26, PPFIA1, RPS6KB1, DNM2, TBL1XR1, MTOR, ULK1, XPO1, OPHN1, VPS13D, XPR1, PHF11, SMARCA4, CANT1, ADAM9, SLC30A6, AMER1, NFIC, MLLT10, TCN2, FAT1, TC2N, DIS3L2, RNF6, STRN, RAB2A, SREBF2, DDX3X, PTPN23, ARPIN, SETD2, TBC1D23, NCOA7, L3MBTL2, PROM1, TSC1, KAT6B, CCSER1, ARCN1, LDLR, FGFR2, CRP, QSER1, TLE1, B4GALT1, BRAF, CDC27, ARHGEF2, SGK1, REV3L, AFMID, RAC1, FOXJ3, FAM111B, SETD1B, STIM1, AR, PTK2, PLEKHH1, ANLN, TANC2, TMEM184B, NF1, PHF20, IFNAR1, CLTC, MCM5, STAG2, DDTL, AKAP13, VPS13B, CD74, FANCD2, IGF2BP1, AKT3, MED20, RACGAP1, UGCG, TET3, NAALADL2, AVL9, CAPZA2, TMEM131L, ST3GAL1, SGMS1, PTGES3, ZNF552, SS18, AGFG1, UBE2D2, RB1, FASN, UBR1, CELF1, KIAA0930, PRKCA, PHC3, FOXP1, USP34, HDAC7, DGKD, RAB3D, PAPSS2, IL1R1, TUBD1, SPTAN1, BMPR1A, DCAF6, CBY1, PCBP3, IKZF2, ZFHX3, NAXD, EML4, RSRP1, PPM1D, HMBOX1, TTC27, SRGAP3, SEC62, EIF3J, UBE4B, KRAS, STRN4, TBC1D14, SCUBE3, ZNF276, TOP1, SH2B3, PHLDB2, GAK, PLPP1, NR2F2, SORL1, SSH2, GYG2, GNAS, MAST4, ZNF148, ATP2C1, NOTCH3, MICU1, GOLGA3, TTC6, GRHL2, NAB2, GFM1, KIF5B, NCOA4, TPX2, LDLRAD3, TBC1D9B, NEMF, EFNA4, PUM1, LPP, TNRC18, RLF, AXIN1, TOP6BL, PATJ, GIGYF2, NAPB, PDE4DIP, B2M, EHBP1, USP32, RABGAP1L, KDM4B, TNIK, SNX29, CENPT, C20orf96, MALT1, ETV6, MXI1, TASP1, PIK3CB, FBXW7, KDM7A, ACSL3, MDM2, PITPNM2, COL14A1, CTNNB1, ATF1, DOT1L, SRPK2, KDM5A, GLE1, PPP2R1B, UBE2H, ARID1A, MYB, ERBB2, LPIN2, MITF, VAC14, EXOC5, ATE1, MTMR12, TRIM24, NSUN5, SPSB4, KIF19, ME1, TSC2, RALGAPA1, RAB3GAP1, KLC1, ASXL1, USP39, ATF7IP, ARID1B, SLC25A19, MET, KAT7, RARA, PPFIBP1, STAG1, CABLES1, KMT2A, ATRX, PHF6, HIKESHI, SAMD13, RO60, DENND1A, CASP8, MGRN1, GLRX, ZDHHC19, FUS, SLC22A3, STXBP4, RAD51B, SERINC2, IGF2BP2, NCOR2, AP3B1, TMA16, NPC1, TACC2, CTNND1, MYC, MFSD1, RERE, PAFAH1B2, PLGRKT, BCAR3, EPS15, CCDC6, NOTCH2, NSD1, IFNLR1, BRD4, ZBTB20, ZNF649, SHOC2, MBNL1, GPBP1, TMEM87B, CMTM4, MED13L, MYH10, SLC45A3, RCOR1, ZNF532, TBCD, TJP2, NPM1, DNAJB1, PPP6R3, IQGAP1, SLC38A1, ZDHHC20, SARNP, EIF4G3, ATP11A, PRMT2, BRCA1, DYNLRB1, RUNX1, PDCD11, NCOR1, SLC38A10, SLC3A2, RBM47, PIK3R1, ZNF526, BAZ1B, VAPA, TGFBR2, U2AF1, ZHX3, C2CD3, KEAP1, SEC24A, NSD3, UBR5, FBXL20, ITGB6, DTNB, PPP2CA, LPIN3, BMPR1B, INSR, MAP2K4, PALB2, UQCC5, ESR1, RALGAPB, SKIL
Column: cd-22-0966_supplementary_tables_s1-s11_suppst1.xlsx-Table_S8-Unnamed_3

Genes (494): DYNLRB1, VPS8, MID1, NCOA4, CHEK2, RAB3GAP1, PPP6C, LARP4, TEAD1, TPX2, CELF1, FUS, CABIN1, NSUN5, ESR1, NEMF, RSRP1, PTEN, RCOR1, CEP126, STRN, ULK1, ATE1, CAPZA2, SMARCB1, RNF19A, STAT5B, STXBP4, TUBD1, SPECC1, PREX2, NPC1, EFNA4, UBE4B, WWC1, QSER1, GFM1, ASXL2, MED13L, CREBBP, LMAN2, RNF4, HIKESHI, FGFR3, GLRX, ATRX, EML4, PTGES3, PKN2, PIK3CB, SND1, ZDHHC20, ERBB2, NAB2, TM7SF3, EZH1, ACTN1, CDC45, SMARCAD1, MBNL1, UBA3, TMEM87B, KPNA4, ARID4B, ARHGEF2, MYC, CANT1, TTC3, PCBP3, XPO1, DDT, SMARCA4, EPS15, PHIP, SARNP, NCOR1, STAG1, GAB2, RB1, FGFR2, LRBA, UBE2H, WWP2, IQGAP1, PTK2, EP300, TNIK, FRS2, ATF1, ARHGEF12, TMCC1, ECT2L, NFIC, AXIN1, GPHN, UBE2R2, TBL1XR1, SGK1, VPS13D, LDLR, GFPT1, DTNB, TFEB, MET, PATJ, C20orf96, DOT1L, USP35, RNF168, GNAS, NR2F2, RAF1, TACC2, PROM1, DENND1A, RAB2A, TAX1BP1, TGFBR2, PUM1, ARCN1, SMAD2, GATD1, NCOR2, WDR4, LPP, CATSPERB, GOLGA3, TMEM131L, RNF6, TENT5C, TBC1D14, KIF19, SH3BP5, USP32, BRD4, CASP8, BAP1, ACSL3, MAST4, BCAR1, NDUFB5, RNF11, AGBL4, THSD4, PI4KA, KDM5A, MLLT10, MICU1, PALB2, ATP11A, DLG5, KMT2C, EZR, IFNLR1, ASXL1, CTNNB1, CCND1, GLE1, PPP1R12B, PDE4DIP, ERBIN, KMT2A, ADGRG6, TASP1, CTCF, PLEKHH1, MYH10, PARD3, BCL11B, STAT6, BRAF, TANC2, EIF4G3, EWSR1, DCAF6, CMTM7, RLF, AGFG1, CMTM4, NKD1, SLC38A12, NPM1, EIF3J, DDX3X, RACGAP1, CLTC, DNM2, MTMR12, PPP1CB, ERLIN2, KDM4B, KRAS, FBXL20, UBAP1, RERE, SHOC2, PDHX, NSD2, IMMP2L, KDM7A, SERINC2, TCN2, SLC44A2, THRAP3, BCAS3, KLC1, CRP, HMBOX1, ZNF276, BAZ1B, FAT1, TMEM50B, PRMT2, IKZF2, FANCD2, CABLES1, DENR, SORL1, NAALADL2, CDK12, MITF, GAK, SLC25A19, RALGAPA1, TP53, AMER1, NF1, DPF2, ATP2C1, PTPN23, HIF1A, SLC34A2, TTC6, PCCA, STIM1, TMPRSS2, U2AF1, SRPK2, UBE2D2, MECOM, MRPS16, ME1, RARA, SH2B3, FBXW7, NCOA7, TCF7L2, BRCA2, KEAP1, PAFAH1B2, KIF5B, TMA16, BMPR1A, MYH9, CCSER1, FXR1, IGF2BP1, PHF6, ZNF552, PPFIBP1, FAF1, RO60, TBCD, PEX26, PBRM1, ZHX3, OXSR1, PAPSS2, DDIT3, SUCO, B2M, SLC22A3, L3MBTL2, LARP4B, CDC73, GRHL2, MYB, GIGYF2, REL, CIITA, PPP2CA, EXOC5, CCDC6, TBC1D9B, UQCC5, ZCCHC8, SUZ12, IFNAR1, FOXJ3, TSC2, ANLN, MED20, CDC27, STAG2, SLC38A10, SSH2, IGF2BP2, PDE4D, IL1R1, LYPD1, WASF2, DIP2B, PPM1D, PPP6R3, AR, MCM5, GNAQ, NSD3, C2CD3, TRIM24, PHLDB2, SEC62, TFCP2L1, B4GALT1, DROSHA, SGMS1, SFI1, EZH2, DIS3L2, TSPAN15, XPR1, SPTAN1, MPP7, TC2N, TOP6BL, PPFIA1, ARPIN, PDCD1LG2, SCUBE3, AKT3, RFX3, STAT3, GABPB2, SMAD3, PLGRKT, PRRC2B, PRKCA, UBR1, BRCA1, GYG2, SLC38A1, ZFHX3, DNAJC7, SORD, MEN1, NOTCH2, TLE1, UBR5, MTOR, HDAC7, SNAPC3, PXK, EHBP1, SREBF2, TJP2, KAT6A, KIAA0930, NAXD, MACF1, GPBP1, NEBL, VAC14, TNRC18, RAB3D, VAPA, ZBTB38, TBC1D4, FASN, MSL2, ARID1B, KAT7, ARID1A, PHC3, DDTL, KAT6B, SETD1B, MFSD6, PDCD11, TOP1, TBC1D1, MXI1, ZDHHC19, SEC31A, USP39, FOXP1, NPLOC4, SPSB4, RABGAP1L, PDLIM5, AP3B1, PITPNM2, BLTP3B, TET3, CTNND1, SLC30A6, BMPR1B, PHF11, MALT1, ABL1, USP34, CBY1, NUP98, LPIN3, FAM222B, ZNF532, ST3GAL1, ADAM9, TMEM53, RAD51B, STK24, PIK3R1, DGKD, LPIN2, NOTCH3, RPS6KB1, KIT, SLC3A2, SKIL, NCK2, INSR, TPD52, PHF20, PPP2R1B, AVL9, VPS13B, WDR35, SRC, OPHN1, NSD1, CBL, SRGAP3, MFSD1, NOTCH1, APLP2, CUX1, TBC1D23, MTF2, EP400, COL14A1, MDM2, BCAR3, PLXNA2, SAMD13, RALGAPB, RUNX1, SMCHD1, SETD2, TSC1, BIRC6, BICC1, ZNF148, TTC27, VPS35L, UGCG, PC, AKAP13, GOLGA4, MAP2K1, MROH1, HNRNPA2B1, ASCC3, PTTG1IP, RAC1, PLPP1, ETV6, TMEM184B, SEMA3F, SLC45A3, CDK6, STRN4, CD74, ZNF649, RNF130, DNAJB1, FHOD3, ZBTB20, LDLRAD3, MGRN1, ATF7IP, KDM6A, MAP2K4, SNX29, REV3L, RBM47, MORC2, AFMID, SEC24A, ITGB6, FAM111B, UQCC1, TRIO, PCBP2, SS18, NAPB
Column: cd-22-0966_supplementary_tables_s1-s11_suppst1.xlsx-Table_S8-Unnamed_4

Genes (566): TPRG1, F12, MECOM, PRKACA, TRAP1, RALY, LYZ, STAT6, BIRC6, NLGN1, CCDC77, AKTIP, FLI1, ARHGAP6, MND1, KSR1, FLT3, HERC2, SGCZ, MERTK, ANKRD29, TACC3, RHBDL2, PRKCH, CDK12, AKAP19, PLB1, LRRC32, MPZL1, DEPTOR, VTI1A, OGG1, DZANK1, RBBP8, SENP1, FOCAD, P3H2, ATF1, UNC5D, MAST4, ADCY9, TMBIM6, FNDC3A, FAF2, TAPT1, IKBKB, ERBB4, TECPR2, CREB3L2, CCDC12, NAB2, CCDC42, KLF12, PARD3, RAI2, NISCH, OSBPL9, NUP214, HK1, MAP3K19, HADHA, SNX31, SMC1B, BCAS3, PLSCR5, FGFR1, EP300, NCKAP5, EZH2, DIAPH2, CAMKK1, NUDC, CTNNA1, DEDD2, ORMDL3, HMBS, MEIS1, PATZ1, PDE4A, CCAR1, TP53, C2orf78, TSEN2, AK8, ELMOD3, WWTR1, PFKL, ELOVL7, TSPAN8, SMARCC1, TTC39A, FHIP2A, CSMD2, KDM5A, SLC20A2, NFIA, PNMT, NPLOC4, TM9SF4, NACA, DSCAM, PPP1R1B, TOM1, CDC42EP2, GNAS, KMT2A, MFSD2A, BAP1, RASGEF1C, GART, SLC30A4, PXN, FAM135B, PDCD1LG2, CDC6, DNMT3A, SLC25A21, NUDT1, VTA1, ZMYND12, NKAIN2, TCF7L2, SFRP1, HYDIN, TNFRSF17, XPO7, TENM2, MSL1, CLIC3, KCTD1, CHEK2, ATXN7L1, ZC3HC1, COMMD6, MAP3K1, POLE, PLCG1, CDKN2C, CFDP1, EEPD1, PCYT1A, ARID1B, BRIP1, ST8SIA6, NMNAT1, FXR2, MAPKAP1, CDIP1, BLCAP, SPON2, AMHR2, ETV1, CYSLTR1, DNAJB6, ESR1, MS4A4E, DERL2, SPATA16, ANKS1B, NCOR2, CERS5, BICC1, RBM39, MMP27, VPS13B, RHOT1, BCR, CLTC, SMCO2, STEAP1, FXN, SRM, ENO1, PTPRT, PHF5A, CMTM8, GRID2, ACMSD, RAB11FIP1, PDE8A, SMAP2, ZNRF3, SYT1, ANO1, LIPF, DCAF5, STK4, BAG1, SMCO1, SMARCA4, FARP1, AR, ZCCHC17, RNF43, XRRA1, LEKR1, DLGAP1, CSNK1G2, PTEN, PRR11, RSRC2, MLH1, RASEF, ADAM32, SFSWAP, APBB2, MPHOSPH9, RNF130, SLC25A19, PTPRB, MTCH2, C6, RMI2, PGM2, ZNF774, ZMAT4, KBTBD12, CDC42BPG, LRRC31, BAIAP2L1, MMRN1, CDKL3, NARS2, SEZ6, RNF216, ZC3H7B, SPATS2L, EGFR, DAXX, TMEM50A, AGO3, PIK3R1, RPS6KA6, BRAF, KMT2D, LHFPL4, NRIP3, ARMC9, EIF2B3, TECTA, EWSR1, MALT1, COMMD1, LRRC49, SH2B2, P4HB, ZDHHC18, SGPP2, TP63, IFI6, PGAP2, GPR160, PLA2G12B, KATNIP, ROS1, ALK, VAPB, LIPJ, NDC80, HM13, DOCK9, NFASC, CACNA2D2, PGM1, PPM1D, ETV6, ZDHHC20, STXBP4, ABCA4, ETV5, MANBAL, THNSL1, BLMH, ACLY, DIS3L2, SLC7A14, COL9A2, DARS2, TRIML2, SCARA3, RAB31, NCR3, ASS1, GLE1, POLR3A, IGF2BP1, FBLN5, RASA4, EYA2, TMC8, CPSF4L, FRMD4B, KDM2A, DEK, ARF4, BCKDHB, MLLT10, NHERF1, JADE2, HYAL4, ZBTB7B, NDUFB10, TRIM2, CRYL1, SSTR2, SRRT, CELF5, BIRC3, AHI1, ADK, RBM6, FOXR2, KLHL25, DNAH5, CLDN14, KNTC1, ODF2, SNAP91, MYOCD, C6orf62, VMP1, ARHGEF9, CCDC170, MARK3, STARD3, MYL4, MMP19, MXI1, NSMCE4A, PTPRD, ZNF346, CMTM3, CIDEC, PRRG4, CLEC16A, SKIL, CFLAR, CTNNA3, PBRM1, TXN2, LGR6, FAF1, CHD6, LIMK2, TNIK, BRD4, METTL6, VDR, HRK, FGFR2, MET, ZNF341, RERE, MAP3K13, MIS18A, TBCE, SPACA7, SSR2, PDLIM5, TGM5, AZI2, DYNLRB1, KIAA0232, LRP5, YIPF4, MOCOS, PUM2, BAG3, ZFR, LTF, DHPS, FAM133B, CHD7, CD96, LARP4, HNF1A, HACD1, CST9L, MFN2, CUL2, JAZF1, PLEKHG4, DNAJC25, STRN4, ASXL1, TMEM154, B2M, MIPOL1, CDC73, ALG9, RET, ERCC2, PXYLP1, EFCAB6, XPO1, FLAD1, ETV4, TANGO6, DNM3, MRPL28, HAP1, MAPK1, DIP2A, CCDC57, DHX30, NSD2, PPP2R3A, DOCK4, ENOX1, TMX2, ZNF704, TACC2, PGBDF, PIK3CA, STAG1, ESF1, NFU1, GLI1, TMEM247, MYOM1, POT1, CLASP1, FSAF1, NF2, CPSF6, BTBD18, ANKRD61, UBE4A, SYTL1, CLYBL, EIF3D, PPP1R9A, CUX1, THOC2, TNR, SEC63, USP34, INTS4, TRIP11, OPHN1, MFN1, LHFPL2, CDH4, GATA1, GFM1, ZNF532, PLGRKT, NUTM1, CTTNBP2, KRI1, ERCC4, HMGN3, HMOX1, B3GALNT2, RBM20, PTPRN2, CDK5RAP2, ERG, LSAMP, CSNK1E, LIMS1, PHGDH, EHF, TRERF1, COL6A6, C19orf12, SMARCB1, PRDM9, TNIP2, DNAJC1, OSR2, MAP4K4, TMPRSS2, MARCHF10, AMN1, C16orf96, DLEC1, KLHL20, HORMAD2, NCEH1, EFCAB3, SCAF11, SMOC2, PRSS3, SLC38A9, RSPO2, SH3D19, PCBP3, CTNNB1, RBMS1, UPK2, PRKACB, STAT3, UBAP2, STK11, NDUFB7, PPWD1, GRIP1, BICDL1, BRCA1, COX4I2, RBM33, KLHL18, BCL7B, IL10RB, INPP5D, MAP2K1, ADCY7, COL4A5, EDIL3, USP47, SDHAF2, PLXNC1, SMARCAD1, BAZ1B, GOLIM4, MTMR14, SETD3, PGAP6, ULK2, CMSS1, LDB3, LGI2, TRIM44, RPL5, CFAP69, ANKS1A, WT1, TFEB, L3MBTL2, ECE1, FOXR1, SETDB1, SLC45A4, SOS2, MFF, MYO16, IQCH, RAD51B, FAM124B, TMEM256, RB1, CYC1, AKT2, RCAN1, CFAP70, NUTF2, GATA2, NRG1, RNF135, NFIB, EIF2S1, FN1, DALRD3, RUNX2, FYN, NUP98, ABCB1, STK32B, PCDH15, IQCK, SMARCD1, MRPS9, ABCC9, MSI2, ZNF695
Column: cd-22-0966_supplementary_tables_s1-s11_suppst1.xlsx-Table_S8-Unnamed_8

Genes (555): TOM1, DARS2, NUDT1, DHX30, SYTL1, IGF2BP1, PTEN, MAP3K19, NAB2, TM9SF4, NDC80, USP47, USP34, DERL2, CFAP70, MTMR14, HMOX1, RMI2, PRDM9, CDIP1, FBLN5, ARF4, FAF1, SGPP2, LSAMP, MLLT10, WT1, PCBP3, LGR6, EHF, CDC42BPG, FRMD4B, CHD7, ZNF774, PUM2, BAP1, ADAM32, CFDP1, METTL6, EIF2B3, MAP3K13, BCKDHB, UNC5D, CCDC12, SKIL, ERCC4, RBM39, FN1, RAI2, ELMOD3, COMMD1, RBM6, CIDEC, DCAF5, SMOC2, CLIC3, PATZ1, EFCAB6, ST8SIA6, HMBS, RBM20, JAZF1, HYDIN, CTTNBP2, PPP2R3A, MFN1, NDUFB7, EWSR1, TMC8, ZCCHC17, MSI2, PPM1D, SRRT, TCF7L2, DYNLRB1, PGM1, SSTR2, KLHL18, PARD3, STXBP4, TFEB, KMT2D, POLR3A, PIK3R1, TAPT1, NPLOC4, PRKCH, RNF216, FXR2, CCDC77, SSR2, HERC2, RASEF, FLI1, PLGRKT, VMP1, ERG, COL6A6, SLC25A21, PLXNC1, SFSWAP, RSRC2, NF2, CUL2, PIK3CA, COL9A2, ALK, KLF12, TACC3, KATNIP, TECPR2, C6, INTS4, L3MBTL2, MXI1, SLC38A9, FYN, PNMT, PGAP6, CST9L, NCKAP5, TMEM247, CMTM8, LDB3, SPON2, HMGN3, SMCO2, TXN2, STK11, IFI6, WWTR1, LIPJ, PRSS3, SMC1B, NCOR2, RASA4, NACA, PTPRT, RNF43, RUNX2, ZMYND12, YIPF4, CDK5RAP2, SNAP91, FOXR2, ATXN7L1, ULK2, CDH4, PLEKHG4, ACMSD, AHI1, DNMT3A, MFN2, GFM1, PCDH15, FAF2, SCARA3, MYOM1, COL4A5, RALY, PLB1, CCDC170, FLT3, DEK, ANKRD61, MFSD2A, CYSLTR1, PGBDF, RASGEF1C, LRP5, INPP5D, TP63, SDHAF2, DOCK4, NFU1, AMHR2, PRKACB, RBM33, NUP214, GLI1, SMARCC1, LGI2, ZMAT4, GLE1, MYOCD, BAG3, GOLIM4, MND1, MLH1, THNSL1, NRIP3, BCL7B, MRPL28, APBB2, UBE4A, SENP1, NSD2, MET, TRERF1, PXN, FAM133B, CCDC57, ECE1, CSNK1E, MPZL1, ACLY, HRK, PRR11, DIAPH2, MERTK, CSNK1G2, TRIP11, AKTIP, ZBTB7B, CHEK2, DNAH5, ABCA4, KDM5A, CLTC, STEAP1, MRPS9, C16orf96, XPO1, SPACA7, DZANK1, MFF, CMSS1, MARCHF10, NDUFB10, F12, MS4A4E, ESF1, UPK2, SMARCAD1, CELF5, GRIP1, TGM5, ASXL1, GRID2, CDC6, SH3D19, ARMC9, KDM2A, ADK, ZDHHC20, RCAN1, AKAP19, DNAJB6, PHGDH, LIMK2, RET, PPP1R1B, IL10RB, RBBP8, NFIB, ETV1, CCDC42, LHFPL2, ZNF341, NLGN1, PBRM1, AKT2, IKBKB, ERBB4, MMP27, STAT6, SCAF11, OGG1, EIF2S1, THOC2, KIAA0232, MOCOS, CYC1, CD96, CLDN14, CDC42EP2, SMARCB1, PRKACA, ABCC9, UBAP2, TNIK, SFRP1, ANO1, SPATA16, GATA1, ZNF704, NCEH1, KBTBD12, DHPS, RB1, NUTF2, MAPKAP1, CPSF6, RERE, FNDC3A, RAB11FIP1, ORMDL3, OPHN1, PRRG4, NKAIN2, BRAF, PDLIM5, DIS3L2, P4HB, PLA2G12B, CDKN2C, RHOT1, TACC2, HK1, TBCE, OSR2, TRIM44, C6orf62, BLCAP, TNR, TRIML2, KNTC1, EGFR, FGFR2, VAPB, COX4I2, STAG1, FAM135B, B2M, MYO16, ERCC2, BLMH, BIRC6, PCYT1A, CHD6, CDKL3, FXN, LARP4, XPO7, TECTA, PGM2, SETDB1, SRM, CRYL1, SMARCA4, SLC20A2, CREB3L2, SH2B2, DAXX, GART, TMEM154, P3H2, ZFR, ADCY7, DSCAM, HNF1A, RNF130, ARHGAP6, FGFR1, ASS1, MALT1, STK4, POLE, SYT1, EZH2, KRI1, DOCK9, MECOM, CDK12, AR, TRAP1, BTBD18, SMARCD1, PLCG1, ARHGEF9, BAIAP2L1, SNX31, MIS18A, RNF135, NMNAT1, SOS2, NUDC, CERS5, TSPAN8, ZC3HC1, SEZ6, SPATS2L, CCAR1, NSMCE4A, GNAS, PPP1R9A, SETD3, DIP2A, MEIS1, TTC39A, BRD4, ENO1, GPR160, SLC25A19, RSPO2, PDE8A, CACNA2D2, MTCH2, STAT3, AGO3, IQCK, HACD1, ABCB1, ATF1, AK8, RAB31, BIRC3, C19orf12, STRN4, ELOVL7, MAP3K1, RAD51B, OSBPL9, BICDL1, ZNF346, EFCAB3, NUP98, BICC1, RPL5, NHERF1, BRCA1, VTA1, CFLAR, TMEM256, NARS2, LIPF, MAST4, LEKR1, NUTM1, EIF3D, ETV5, HORMAD2, VTI1A, EYA2, SGCZ, ENOX1, CSMD2, DEDD2, ROS1, DNAJC1, LRRC31, MMP19, CUX1, TENM2, KMT2A, MMRN1, SMAP2, AZI2, MAPK1, PHF5A, BCAS3, MAP2K1, SLC7A14, COMMD6, NCR3, MPHOSPH9, FLAD1, SLC30A4, FOXR1, PDCD1LG2, EEPD1, DEPTOR, TMPRSS2, HM13, FARP1, ADCY9, BAG1, LYZ, ZDHHC18, BRIP1, ESR1, TPRG1, NFIA, HADHA, KSR1, NRG1, JADE2, DNAJC25, DALRD3, MIPOL1, RHBDL2, ANKRD29, POT1, LIMS1, PFKL, ZNF695, PTPRB, CTNNA3, ANKS1A, SLC45A4, PLSCR5, PTPRN2, FHIP2A, CLASP1, VPS13B, ETV4, CLYBL, KLHL20, XRRA1, EDIL3, KCTD1, MSL1, TP53, TMX2, CPSF4L, CAMKK1, MARK3, TRIM2, PTPRD, NISCH, STARD3, FAM124B, BAZ1B, SEC63, ALG9, FOCAD, MAP4K4, AMN1, TNIP2, CTNNA1, ODF2, PDE4A, B3GALNT2, HAP1, LRRC32, CTNNB1, MANBAL, ZNF532, CDC73, CLEC16A, ETV6, PXYLP1, DLGAP1, TMBIM6, DLEC1, RBMS1, PPWD1, ARID1B, TSEN2, ANKS1B, BCR, PGAP2, TMEM50A, CFAP69, TNFRSF17, LTF, IQCH, ZC3H7B, STK32B, LHFPL4, EP300, LRRC49, DNM3, FSAF1, ZNRF3
Column: cd-22-0966_supplementary_tables_s1-s11_suppst1.xlsx-Table_S8-Unnamed_9

Genes (21): NRAS, EGFR, BRAF, FGFR3, NF2, KRAS, FGFR2, NF1, PTEN, ERBB2, AKT1, MAP2K1, RB1, TSC1, AR, MET, AKT2, PIK3CA, HRAS, ESR1, ALK
Column: cd-22-0966_supplementary_tables_s1-s11_suppst1.xlsx-Table_S10-Unnamed_1

Paper: PMC10157368
